Source: Rummagene, which extracts columns of genes from supplementary tables. Genes are given as human symbols even where the study used another organism, and not in the table's order.

Genes (10): ATP5PF, F10, F11, F12, F2, F3, F5, F7, F8, F9
Column: TRC2-11-e70075-s002.docx-2-Supplementary_Table_3_Profile_of_interviewed_group_facilitators_n_12

Paper: PMC12019694
